Source: Rummagene, which extracts columns of genes from supplementary tables. Genes are given as human symbols even where the study used another organism, and not in the table's order.

Genes (13): ACE, BCS1L, CEP290, CLCNKA, COL4A3, COL4A4, CRB2, FRAS1, NPHP1, NPHS1, NPHS2, PKHD1, SLC12A3
Column: main.nxml-Table_2-Gene

Genes (33): ARHGDIA, BSND, CLCNKA, COL4A3, COL4A4, COQ2, COQ6, COQ8B, CRB2, DAAM2, DGKE, EMP2, ITGA3, KANK1, KANK2, KANK4, LAMB2, MYO1E, NPHS1, NPHS2, NUP107, NUP133, NUP160, NUP205, NUP85, NUP93, PDSS2, PLCE1, PTPRO, SGPL1, SMARCAL1, TRIM8, WDR73
Column: mmc1.pdf-1-Gene

Genes (36): AHI1, ALMS1, ANKS6, ARL13B, ARL3, ARL6, ARMC9, ATP6V0A4, ATP6V1B1, B9D1, B9D2, BBIP1, BBS1, BBS10, BBS12, BBS2, BBS4, BBS5, BBS7, BBS9, BCS1L, C2CD3, CA2, CC2D2A, CFAP418, CLDN16, CLDN19, CNNM2, DZIP1L, EGF, KCNJ1, PKHD1, SLC12A1, SLC12A3, SLC4A4, TRPM6
Column: mmc1.pdf-2-CLCNKB

Genes (38): CELSR2, CEP104, CEP120, CEP164, CEP290, CEP41, CEP55, CEP83, CPLANE1, CSPP1, DCDC2, ETFA, EXOC8, FAM149B1, FAN1, HYLS1, IFT172, IFT27, IFT74, INPP5E, INVS, IQCB1, KATNIP, KIAA0586, KIAA0753, KIF14, KIF7, LZTFL1, MAPKBP1, MKKS, MKS1, NEK8, NPHP1, NPHP3, NPHP4, PDE6D, PDPR, PIBF1
Column: mmc1.pdf-3-CCDC28B

Genes (38): ACE, AGT, AGTR1, CHRM3, FGF20, FIBP, FRAS1, FREM1, FREM2, GRIP1, HPSE2, IFT54, ITGA8, LRP4, POC1B, REN, RPGRIP1L, SDCCAG8, SUFU, TCTN1, TCTN2, TCTN3, TMEM107, TMEM138, TMEM216, TMEM231, TMEM237, TMEM67, TRAPPC3, TRIM32, TTC21B, TTC8, TXNDC15, WDPCP, WDR19, WDR35, XPNPEP3, ZNF423
Column: mmc1.pdf-4-PMM2

Genes (28): ARHGDIA, COL4A3, COL4A4, COQ2, COQ6, COQ8B, CRB2, DAAM2, DGKE, EMP2, ITGA3, KANK1, KANK2, KANK4, LAMB2, MYO1E, NPHS1, NPHS2, NUP107, NUP133, NUP160, NUP205, NUP85, NUP93, PDSS2, PLCE1, PTPRO, SGPL1
Column: mmc1.pdf-5-Unnamed_0

Genes (38): AHI1, ALMS1, ANKS6, ARL13B, ARL3, ARL6, ARMC9, ATP6V0A4, ATP6V1B1, B9D1, B9D2, BBIP1, BBS1, BBS10, BBS12, BBS2, BBS4, BBS5, BBS7, BBS9, BCS1L, BSND, CA2, CLCNKA, CLCNKB, CLDN16, CLDN19, CNNM2, DZIP1L, EGF, KCNJ1, PKHD1, SLC12A1, SLC12A3, SLC4A4, TRIM8, TRPM6, WDR73
Column: mmc1.pdf-6-SMARCAL1

Genes (38): CC2D2A, CCDC28B, CELSR2, CEP104, CEP120, CEP164, CEP290, CEP41, CEP55, CEP83, CFAP418, CPLANE1, CSPP1, DCDC2, ETFA, EXOC8, FAM149B1, FAN1, HYLS1, IFT172, IFT27, IFT74, INPP5E, INVS, IQCB1, KATNIP, KIAA0586, KIAA0753, KIF14, KIF7, LZTFL1, MAPKBP1, MKKS, MKS1, NEK8, NPHP1, NPHP3, NPHP4
Column: mmc1.pdf-7-C2CD3

Genes (38): ACE, AGT, AGTR1, CHRM3, FGF20, FIBP, FREM2, GRIP1, IFT54, ITGA8, LRP4, PDPR, PIBF1, PMM2, POC1B, REN, RPGRIP1L, SDCCAG8, SUFU, TCTN1, TCTN2, TCTN3, TMEM107, TMEM138, TMEM216, TMEM231, TMEM237, TMEM67, TRAPPC3, TRIM32, TTC21B, TTC8, TXNDC15, WDPCP, WDR19, WDR35, XPNPEP3, ZNF423
Column: mmc1.pdf-8-PDE6D

Paper: PMC12266173
